Paper: PMC7217929
Source: Rummagene, which extracts columns of genes from supplementary tables. Genes are given as human symbols even where the study used another organism, and not in the table's order.

Column: 41467_2020_16205_MOESM7_ESM.xlsx-Figure_2a-Unnamed_1
Genes (23): KLF10, TLE3, TBL1XR1, KLF7, PRDM14, ETV1, NOCT, ID1, OTX2, SKIL, CXXC5, LEFTY1, AFF4, ZNF398, FOXO1, MDFI, SMAD7, BCOR, TEAD1, MYC, NANOG, ETS2, ZFP42

Column: 41467_2020_16205_MOESM7_ESM.xlsx-Figure_3a-Unnamed_4; 41467_2020_16205_MOESM7_ESM.xlsx-Figure_3c-Unnamed_4
Genes (8): ID1, KLF7, OTX2, ZNF398, NANOG, BCOR, ETS2, MYC

Column: 41467_2020_16205_MOESM7_ESM.xlsx-Supplementary_Fig_8c-Unnamed_2
Genes (9): EPCAM, POU5F1, LIN28B, DPPA4, NANOG, EZR, LIN28A, ESRP1, PRDM14
